Paper: PMC5827733
Source: Rummagene, which extracts columns of genes from supplementary tables. Genes are given as human symbols even where the study used another organism, and not in the table's order.

Column: 41540_2018_48_MOESM2_ESM.xlsx-Sheet1-Enzyme
Caption: their validation. Physiologically based pharmacokinetic (PBPK) model simulations (lines) and experimental blood plasma profiles (circles)**1**  Supplementary Table 1—Xenobiotic reactions of isoniazid in the GSMN
Genes (6): CYB5R3 GLYAT NAAA NAT2 NOS2 SLC16A10
